Gene lists read by software from the paper's tables and supplementary files (Rummagene). Names were converted to human gene symbols, whatever the organism studied; row order is not kept.

Genes (18): CCR7, CD14, CD19, CD24, CD27, CD38, CD4, CEACAM8, CXCR5, DNA2, GZMB, IL10, IL2, IL3RA, IL7R, KLRB1, NCAM1, PTPRC
Column: 41551_2023_1133_MOESM1_ESM.pdf-7-Antibody_Specificity

Paper: PMC11087263
